Paper: PMC6047803
Source: Rummagene, which extracts columns of genes from supplementary tables. Genes are given as human symbols even where the study used another organism, and not in the table's order.

Column: pone.0200631.s002.docx-0-Gene_Symbol
Caption: this enrichment from each T cell population distinguished a core of 330 upregulated (see **S1 Table**)  Up-regulated genes in CD161+ T cells compared with CD161- T cells.(DOCX)  Click here for additional data file
Genes (271): CPD LTK GNAL TSPOAP1 AKR1C3 DOCK5 B4GALT5 PYHIN1 ADGRG5 SYT11 NPC1 PTGDS SIGLEC7 KIR2DL4 MEX3C SUSD1 PTPN13 CLDND2 PPP2R2B GALNT3 PRF1 SERPINB9 AGO4 GNLY SLC27A3 IGF2R PTPRM FASLG LAIR2 SAMD3 SLCO4C1 RHOBTB3 LDLR GZMK IL12RB2 NIBAN1 GPR141 KIR2DS3 YPEL1 ATP2B4 NFIL3 CD300A SLC4A4 CYTH3 PARP8 S100B FCRL6 IFNGR1 APOBR CCL4 THBS1 FKBP11 F2R SLC4A10 AOAH FGFBP2 SETD3 CLIC3 ABCA2 CD226 ADRB2 KLRD1 BNC2 DUSP5 PHACTR2 PLEKHG3 IL18RAP TBC1D31 C1orf21 SLFN13 CTBP2 MPZL3 FCER1G RAB27A DAB2 SLC31A1 GZMA SNTB2 GAB3 SOX13 APMAP KLRC4-KLRK1 TTC38 KIR2DL2 CD160 RAP1GAP2 HENMT1 POFUT4 PLCB1 GOLGA8Q B4GALT6 USP28 CDHR1 CST7 SLAMF7 METRNL KIR3DL3 APOBEC3G CXCR6 ZEB2 SYNE1 TNFSF14 IRAK2 IFI44 KLRC3 ACTN4 SLC16A6 METTL6 MCTP2 PGAP3 ITGAM TFDP2 IL2RB DTHD1 ALOX5AP SYNE2 IL23R GNPTAB ARHGAP26 PLOD1 ABCB1 ZMAT4 ADGRG1 EOMES YME1L1 XCL2 KIR3DS1 RAB27B BMAL1 KLRG1 SPON2 MYO1F LATS2 ARAP2 CCL4L1 CMC1 MAF PDGFRB HEG1 ST8SIA6 MYBL1 CLSTN3 NBEAL2 MLC1 CXCR1 SYNGR1 KIR2DS1 FCHO2 SLFN12L KLRF1 PRR5L CACNA2D2 KIR2DL1 ERN1 CCL5 SPTSSB TBK1 GZMH CEP78 WHRN ACAA2 IGFBP7 PREX1 TM6SF1 OSTF1 AGPS HSH2D OSBPL5 SH2D1B KLRB1 PTPN12 GPR65 LGALS9C HIP1 GZMB KLRC2 ARK2C C12orf75 DGKK FES ERMP1 ITGAX STOM VXN WIPI1 NCALD KIF5C NMUR1 CCR2 AGPAT4 FNDC3B DNAJC1 NCR3 NKG7 NCAM1 CHST12 ADAM12 HEATR9 PLXND1 ZBTB16 IL12RB1 CX3CR1 UBE2Q2 TANC2 SYTL2 KLRC1 TKTL1 LGR6 FURIN TYROBP NCR1 NR4A3 IL18R1 MXRA7 TBX21 FHL3 HAVCR2 CD247 B3GALT2 TBXAS1 MAP3K8 GALC CCL4L2 EFHD2 PLEKHF1 CD244 RASGEF1A BMPR1A RORC AGAP1 LLGL2 GOLGA8J CCDC89 ITGAL NCR3LG1 CTSC BHLHE40 PTPRE S1PR5 KIR2DL3 ELMO2 KIR3DL2 SH2D2A FOSL2 ST6GALNAC6 TGFB1 DLG5 LIM2 MAN1A1 PTGDR FGR LGALS9B TNFAIP3 PTGER2 PLEKHO2 TLE1 PPP4R1 IL17RE TGFBR3 CD38 PLEK GK5 SLC15A4 MATK ATP8B4 SLC7A5 CTSW JAKMIP2 SGSM1 QTMAN MBOAT1

Column: pone.0200631.s003.docx-0-Gene_Symbol
Caption: population distinguished a core of 330 upregulated (see S1 Table) and 244 downregulated (see **S2 Table**)  Down-regulated genes in CD161+ T cells compared with CD161- T cells.(DOCX)  Click here for additional data file
Genes (150): BTK CALHM6 TLR7 ZCWPW2 KLF7 IRF4 UBE2E2 IL6ST TRABD2A CHMP7 KMO CD19 STAP1 PLEKHG1 GNG7 BLK NIBAN3 RIC3 SWAP70 IRF8 CD248 EBF1 BCL11A TBC1D9 RASGRP3 FAM153A HLA-DMA MEF2C ACTN1 HBA1 CD180 SORCS3 BLNK GCNT4 TCL1A CD40 TTN CD24 FCRL5 IL13RA1 NOG FCER2 DSC1 EAF2 CIITA BTLA KLHL14 ALAS2 HLA-DQA1 TNFRSF10D DENND5B CCR7 EPHX2 LEF1 PLD4 KYNU SLC9A7 MAN1C1 PDE3B SDK2 CCDC141 VSIG1 OSBPL10 WNT7A CD86 RCAN3 CNKSR2 PAX5 DENND5A CD79B WDFY4 MS4A1 FAM177B TLR10 FCRL1 CLIC4 LY86 ATP6V0A1 GRAP HVCN1 CLEC17A JUP CD22 EDAR JCHAIN CYBB SUSD3 SLC22A23 MAML2 LRRN3 RALGPS2 PDK1 CD74 VAV2 RNASE6 FAM117B GRK3 PRKCA SESN3 GRAPL TSPAN13 MPEG1 HLA-DMB SNX9 HLA-DOB BMP2K SCML1 CD79A BACH2 BASP1 AK5 CACHD1 IFNGR2 CR2 IL6R HBA2 SSBP2 FOXP1 SCIMP OR6C4 RUBCNL ZDBF2 NELL2 SNX22 FCRLA FGD2 IGH SELL CARMIL1 GAPT ALOX5 GCSAM TCEA3 RAB31 CDCA7L APP SNN HLA-DRA GANC BANK1 SLC15A3 IL4R DAPP1 OR2A7 TNFRSF13C ANKRD55 FCRL2 ADAM28 AFF3 MAL
